Paper: PMC11929192
Gene lists read by software from the paper's tables and supplementary files (Rummagene). Names were converted to human gene symbols, whatever the organism studied; row order is not kept.

Column: 12931_2025_3187_MOESM2_ESM.docx-1-Gene_Symbol
Genes (941): ABCA6, GLUD2, RIPK4, GOLGA8G, UXS1, SLC26A7, LRRC37A2, GUCA1B, C1QB, INKA1, C1QTNF2, RB1, SH3TC1, ADAMTS3, KRT14, CDH26, ABCC12, SLC22A16, NEURL3, BCL9L, DEK, AKAP6, RPTN, ZBTB4, NYX, GASK1A, CYP11B1, MEI1, UBQLNL, HS3ST6, MMP1, NDNF, PAOX, FXYD6-FXYD2, GCNT7, CHST15, ZP4, SEC62, IRX3, KIR2DL3, VOPP1, GCLC, CHRNA7, CAMKV, TRIM44, TRPC5, POLE4, PTGIS, PIK3CG, NACC1, ANKS4B, TM6SF2, WDR90, F2RL3, PDCL3, KIAA0408, ATRIP, DNAJC16, AMPD3, MGLL, GLS, UTP20, ERMN, UBFD1, CPA5, TUBA3E, SFRP4, SERPINA11, TEX15, ADAM8, ZC3H4, TMEM74, ZSWIM9, LRRK2, FCGR2C, ST18, NLRP14, SLC9B2, LPAR6, MCHR2, HEATR9, AADACL2, TEX261, EEF2KMT, RHPN2, HOXA7, SYT4, TMEM41B, SLC39A1, BCKDK, KCNK17, CD244, ABCG5, CFAP61, SLC25A12, DUS2, MTREX, ACY3, ITGB8, CLDN16, ENTPD1, POSTN, HRH2, VPS26A, PXK, ENY2, CALCRL, EGF, TMPRSS4, VSTM2B, M1AP, DUSP2, BRME1, AEBP2, JUND, TMEM17, IPO4, PLCB2, EMP3, RAD23A, TUBA8, RAB5C, PRKX, TDRD1, MEDAG, TGFA, CDKN2A, ZNF316, ADGRF4, DCLK1, CDS1, ICAM1, LCN1, HDDC2, ATP2A3, TPCN2, CNTNAP3, CCDC190, LOXL4, EPHB2, SLC15A1, EPS8L3, BCO2, CHAC2, NR1I3, ACAP1, ACR, C20orf96, NFKBIE, IL22RA2, CA5A, UPK3A, UNC93B1, IL11RA, SLC10A6, LENG1, LPCAT3, CD226, SHBG, S100A14, RAB39B, SFTPD, PDHB, CCDC70, ZNF423, CAND2, BCAM, OPN3, LIN7C, GASK1B, DDX56, NR1H2, GEN1, MAP2K7, SVBP, SPHK1, PYCR2, TPST2, PIWIL4, ULBP1, CBX4, SCAI, NDUFA12, SASH1, BRCA1, PSG2, CIDEC, NAB2, BRCA2, DSG3, CTNND2, PRAMEF2, INPP4B, RHOH, ADCY2, HEY1, UCP1, SERPINB2, LY9, TEK, HPGD, FGF14, MTNR1B, SYNE3, KRT16, GOLGA8F, SLC25A10, KIAA0319, SPDYC, SLC16A9, JAZF1, FGB, EEPD1, PDHA1, GAS2, OTOP3, CLEC18B, GRK1, MEPE, IL18RAP, KLHL30, AK1, OTOP2, BRIX1, TMEM196, SRPX, SGCD, PBX1, MCAM, TLE5, SYNJ2, WDR64, AADACL4, EBF3, B3GALT6, AQP6, C14orf180, GATA5, PSTPIP1, GFER, ZMAT4, CSGALNACT1, CD96, HPSE, KDELR1, AKAP5, TENM1, LEKR1, MAT1A, SRPK3, PGBD3, GBP7, SLC22A14, GLRA1, FBL, MTNR1A, AVP, SERPINB4, PSG1, IGF2BP3, PLA2G2C, SLC41A1, SLC45A2, TGM4, ICA1L, PKP2, TUBA4A, NLRP3, ADGRE2, RAET1E, BNC2, ARL6, PARM1, TRIM41, PIGV, ATP6V1E2, SRGAP1, INSIG2, CHIT1, PFKFB1, PBXIP1, NSMF, FOXD4, TMEM272, NR5A2, CCDC197, KCNA6, ITGB3BP, LYRM1, RND1, CDH13, TBC1D21, GBP6, TMEM200C, HNF4G, CXCR4, SLC36A3, UPK1B, SLC22A25, MAZ, CCNE1, AOAH, UBB, DRICH1, NCF1, RESP18, KAT6B, APOBEC3G, SAP30, ABCD2, KCTD16, PIF1, INSYN2B, FRMPD2, APOD, ZNF474, NFIX, ADAMTS15, PDCD7, TP53AIP1, SV2A, ILDR2, PLGLB2, LEFTY1, DGKH, PTX3, EIF4E1B, MKX, PROZ, LBP, DCDC1, SLC31A1, TNFSF11, CYP24A1, GALNT13, PLP1, SERPINA2, APOBEC3A, CPM, CGNL1, ANKRD30B, WIPF2, FHDC1, COA6, ALDOB, TMA16, CARF, FRMD3, NRCAM, FOXF1, RAD52, SUGCT, CLEC17A, SLC24A5, CDV3, ST8SIA1, KIAA0825, GPR12, CREG2, GMFB, FGFBP1, DPEP3, LILRB4, DBN1, KRT6A, ARMH4, GPBAR1, ADAMDEC1, MYO1H, CRYBA2, S100A9, PPP1R26, ATP13A1, PITPNC1, DCDC2C, CYP26C1, PPP2R2A, LYAR, GLT8D2, COL3A1, FMNL1, LAMA2, NAT2, CNTN5, TMEM255B, FBLN2, ATF7, PCDH11X, RAB21, CD1B, ARHGAP42, ENPP6, CHRNA6, GOLGA6L7, GNG10, MUC16, GTF2H2C_2, GC, SERPINB3, GOLGA8J, WNT2, CLEC19A, KLHL21, NPAS2, IMPA2, PAK3, FBXL19, LPA, NLRP8, LRP1B, SLC44A5, CATSPERB, CD48, ADCY10, USP37, PCED1B, TMEM213, TMEM47, NXF3, CADM4, SLC68A1, CIAO3, PPP1R1B, LRIT2, CPO, CATSPERT, QRFPR, KCNC3, ECHDC1, MORN5, CDKL4, WDR25, GPR83, PREX1, STAMBPL1, ACSM4, LSM4, CEP70, BDKRB1, SIRAL2, RNF121, MMP11, ZNF233, ZBTB7A, HSD17B6, GOLGA8S, DDIT4L, GLRA2, EIF4E2, BRDT, ZNF787, SCARF2, SEMA3A, PLD3, SPATA31D1, RAB1B, RIMBP2, CAPNS2, ELOVL5, GMDS, ELK1, HAO2, PRR12, ULBP2, IFNL4, ABCC2, LIPG, RHBDF2, FRA10AC1, KCNA5, CUZD1, PSMC3, BEST4, KCNN4, PDE1B, LTB4R2, RHOBTB2, IL16, FBXW4, C8G, STK32C, TSPAN2, PGRMC2, TNFRSF8, GOLGA8H, TRPM2, DOK6, STAT4, PGAP4, S100A2, WNT7A, CNIH2, FLT3, FANCI, LGR4, F2R, C1QC, WDR88, PDE6G, WDR54, SLC25A47, ATP13A2, CES5A, MTA2, RIMBP3, LCT, ATN1, HTR3C, AKR1C4, NFKBIB, NPNT, TFPI2, GPR45, PRRT2, GABRP, F5, SYCE2, GAR1, HTR2A, RAET1L, CWH43, CA11, NLRC3, SGSM1, LRRC8B, ZNF365, TGM5, ZNF444, KLRC1, SI, CADM1, LAMB4, MT1X, PRAMEF1, HIRIP3, EPO, MCF2, DENND2C, ADIPOQ, PTGDR, PLPP7, OR10H3, ADGRG7, IRF1, PCDHB6, PLGLB1, ENPP2, PKD1L1, FCGR1A, PGBD5, SERAC1, UPB1, PHC1, LYLDT1, IL33R, SIGLEC9, LRRC63, SH3GL3, TAF15, A1CF, NADSYN1, TAPT1, FADS2, SLC5A12, EFNB2, C1QTNF7, PLXNA1, MPPED1, GAD1, LILRB2, SFRP5, SEMG2, TRAF3IP3, MAX, GJA3, AQP8, PRKCB, BEX2, NDUFA6, ADGRF1, PCDHB3, FUT6, SNAP25, IPPK, SDHAF4, RAPGEFL1, CPNE4, OLAH, PRR18, SAG, DLD, PLG, ERF, CATSPERQ, ELOVL7, AK8, SLC15A3, HIGD1B, VPS53, LDB1, FAM90A1, SLC7A10, SNCA, ZP3, TSPAN8, TCEAL2, TSLP, PSG3, COMMD8, SLC37A2, CSRP3, RAB42, RPL3L, CCM2, GJA1, KMO, ACTR5, C17orf78, HDAC6, LMNTD1, VAMP2, XPNPEP2, C4BPA, ARL5A, ADAM19, GCM1, CTSK, RGS7, APOB, ADH1A, INSM2, SHISAL2B, SLC5A4, ATP8B4, PGF, GABRA5, KIAA1549L, GTF2H2C, LRRC10, ADAMTS14, NWD1, SYT8, MAF, NTHL1, CITED2, RIPOR2, IL2RA, MAL, GNAL, JAKMIP1, MTMR2, RESF1, SLFN12, INHBA, LARP4, PLEKHH1, CCNI2, LRRN1, ACBD7, SETBP1, SPATA31C1, CENPM, MARCO, CENPB, HASPIN, CLEC4D, NRAS, ZKSCAN7, ANKRD33, CYP3A43, MB21D2, ATP11A, CAVIN1, CSMD1, PPP1R7, AWAT2, LTBP2, DNAJB5, ADH7, UPK2, TRPC6, ALDH3A1, DYTN, FRMD6, VAV1, GJB2, FBXW12, XKR4, TPSAB1, SLCO5A1, CHFR, GUCA1A, DOK2, RHBDD3, TRIM42, LYZL1, SIPA1L2, EML6, TIMCC, PNPLA5, GSTT1, TEKT4, TRMT9B, CYTIP, MMP24OS, MYL10, SFRP2, ADAMTS20, MRPS33, NFATC4, NAP1L5, GARIN5A, PXMP4, FIBIN, ARRDC5, CD247, BMAL2, DCLK2, DEPDC1, MROH9, LIPN, GOLGA6C, P2RX3, CD22, WDR35, SETD3, CPA4, TXNDC8, CNIH3, AOX1, FMN1, IL1R2, PDZD4, CDC42EP1, IGSF22, SLC4A10, MYOM2, NHLH1, BCL2, GTF2F1, TRIM29, TGFBR3L, USP50, LMLN, ZIK1, KCNS1, CYP1B1, PSG8, MEX3A, MYH15, MAPK11, ATP12A, MVK, TRIP13, CNTNAP3B, SELL, DEDD, UGT3A1, LPCAT1, VIT, SPAG4, KMT2D, AKNAD1, ZBTB26, TGM1, ADORA2B, TCN1, TBX10, ALG14, SLC12A3, RTL9, PTPRN2, SLC51A, NFIC, FBXL2, CASP14, GOLGA6A, HOXB1, AKR1C2, CR1, NOL4, FRMD7, OR51E1, CD1C, C2orf92, WFDC1, ADAMTS19, TMEM187, AFF2, TMPRSS15, KNTC1, ZNF19, MIP, GPR88, SCN2A, MMP16, GRIN3B, RFX8, CDH17, CCZ1, STRADB, CCDC74B, ERP29, FAT2, GJB3, PALM3, TSPAN7, C21orf58, CACNG1, S100A12, ISX, BFSP2, CALY, TCTN1, AKR1D1, SLC47A2, TMC3, CNTNAP4, ACCSL, TCF24, TTL, TNNI2, MINAR1, THEMIS, TMTC1, LCK, PRSS33, C22orf42, S100A8, NTAQ1, HAPLN3, MAN2A2, SRGAP3, NAAA, ZNF628, MAP1LC3B2, FBXW10, IL5RA, IPCEF1, TMEM74B, PARD6G, C2orf72, EXOC6, ZAP70, TRPC7, ABCB1, RASGEF1C, LEFTY2, CCDC73, SERPINB13, ANTXRL, RSBN1L, RSPH9, NOS2, CR1L, FSIP2, TMEM238, BEST1, RAPGEF4, KLRC3, ADGRA1, TGFBR3, GCAT, AGT, FAM163A, NRGN, GDPD4, MOV10L1, SLC39A8, CNGA3, CDYL2, DCTN3, POM121L2, ADAM7, RAB36, ZBTB47, PMEL, BAALC, ADORA2A, SLC6A13, SNX31, NDUFAF2, HDAC9, ZNF569, SYT12, ENPP3, MXD1, IL36B, CHADL, HROB, SLC9A3, SLC22A4, GPR61, ARHGEF37, OAT, IL1B, SZRD1, GRID2, IRGM, SLC2A6, FSHR, GPR15LG, PDE6C, MMP20, KLHL38, USP31, CAPSL, TMEM231, ITGA4, ALDH1L2, SYT1, DSG1, CCDC150, NUPR1, PPP1R16B, ZNF503, DNAJB7, DCLRE1C, COXFA4, TPH1, SERPINA6, LAMTOR1, PSMB10, ACADSB, SIGLEC7, FCMR, MROH2B, PHF23, ITGB4, CCDC63, GARIN1B, TNS1, ANXA8L1, FCGR2B, ACTA2, XIRP1, CD207, TCL1B, TGM3, RNF175, IRAG2

Column: 12931_2025_3187_MOESM2_ESM.docx-2-Gene_Symbol
Genes (372): IL33R, CTNND2, CAPSL, TENM1, FRA10AC1, EFHC1, CD1B, LRRK2, ZBTB47, SLC9B2, MROH9, CFAP61, CCDC197, LSM4, SIRAL2, TCP11, SCARF2, DQX1, COL3A1, SLC22A4, PXMP4, GOLGA8S, ST8SIA1, SERPINB4, ZSWIM9, TMEM231, LEKR1, CYTIP, NFIX, MEX3A, XKR4, RHOH, CGNL1, FCGR2C, TMPRSS4, LBP, CACNG7, NAB2, ADAM12, SLC25A10, CACNA2D2, GFER, FBL, ADORA2B, TRPC6, SYT8, GOLGA6A, DNAH7, KIR2DL5A, LPCAT1, NRGN, PKD1, LEFTY1, TRPM2, CFAP300, ITGA4, ADAMTS14, CYP24A1, DLEC1, CFAP47, HOXB5, INSM2, AGPAT4, CD226, KCNK17, ZNF503, LRP1B, PGC, SLC39A8, EFHC2, HEATR9, CTSK, NPNT, LAMB4, VIT, SLC7A10, VWA3A, PPP1R1B, ELOVL5, SLC44A5, RAB21, PTPRT, CFAP206, TEKT4, NFATC4, GTF2H2C_2, HDDC2, ACR, ABCB1, NWD1, BEST4, SI, KCNJ15, IL16, GRK1, PRKCB, CCDC17, ARL6, KIAA0408, EGF, INHBA, SPEF2, APOD, FHDC1, ENPP6, RHOBTB2, CDS1, NLRP8, PRUNE2, GAD1, GBP7, CATSPERQ, JAKMIP1, ENPP3, SLC5A12, C1R, SPANXN3, LMNTD1, DNAH11, FBXL2, MINAR1, INSYN2B, FCGR1A, SCN5A, BAALC, AK1, WDR54, SCD, KCTD16, B3GALT6, VSTM2B, ADGRE2, RSBN1L, BFSP2, GOLGA8H, MTA2, RFX8, CFAP70, DNAH9, EPO, CDH13, ST18, FCN1, DMBT1, TRIP13, PTX3, RAB36, CREB3L1, NHLH1, CES5A, SFTPA2, GPR61, HDAC6, UPK3A, ANKUB1, ACADSB, IGF2BP3, CD96, GJA1, SFTPB, PRR18, MYO1H, FSIP2, BCO2, SFRP5, RPTN, DCDC1, RAB39B, TXNDC8, DNAH6, TCEAL2, HSD17B6, NLRP14, ENTPD1, COXFA4, CLEC18B, BAIAP3, LAMA2, SAG, ALDH3A1, AQP1, LAMTOR1, CDH17, SERPING1, FMNL1, EML6, FBXL19, CLDN18, PDE6C, ALPL, HRH2, ROS1, SGCD, ACTA2, CAVIN1, ABCA6, TGFBR3, IL11RA, ABCA3, GATA5, APOBEC3G, PRRT2, AK8, CACNG1, LYRM1, NAPSA, CR1, EBF3, GTF2H2C, TGM3, CHADL, SLC15A1, BEX2, WDR90, VOPP1, SYNE3, SLC9A3, FBXW4, CA11, C1QTNF7, ICAM2, RP1, NDUFA12, SERPINA6, CCDC30, TGFBR3L, PLPP7, NR1H2, E2F8, SPAG4, C1QB, ZAP70, S100A14, NLRP3, C4BPA, OR8U3, ADAMTS15, TTC21A, GRM7, VCAN, DNAH3, ICA1L, RND1, GASK1B, TDRD1, CD48, ZBBX, ADAM19, COA6, WDR19, DSG3, SLC22A16, SZRD1, IPCEF1, DYNC2H1, STAT4, LRCH2, AKAP6, SLCO5A1, RPL3L, SFRP2, CENPM, HOXC8, PALM3, NEDD8-MDP1, SNRPD2, CD1C, INSIG2, BCAM, JUND, KIR2DL5B, CADM1, SLC26A7, DBN1, CHIT1, CD244, DUSP2, ITGB8, AGBL2, PARM1, PTPRN2, GUCA1A, NELL2, FOXD4L4, NRCAM, LCT, CCDC190, NDNF, TNFRSF8, ZP3, UBB, AOAH, BEST1, SPSB2, LILRB4, GLS, CDC42EP1, ADGRF1, FCGR2B, NUPR1, CNIH3, PTGIS, PLG, GALNT5, LY9, RAB5C, DNAH12, DGKH, TAP2, CD207, LAMP3, PKD1L1, RGS7, PLA2G2C, OTOP3, DYNLT5, TOGARAM2, KCNN4, SFRP4, NLRC3, PDZD4, OR10H3, SFTPD, CDHR4, C2orf92, SGSM1, BCL2, SH3GL3, NDUFA6, SLC15A3, DCLK2, MYH15, ABCA5, PHF23, SNCA, DNAH1, CHAC2, IL5RA, MCAM, WDR88, PRKX, CPNE4, SLC22A14, KCNC3, HDAC9, NAP1L5, C20orf96, FADS2, MOV10L1, DRC3, ARHGAP42, C21orf58, LMLN, ATP8B4, CCDC13, KIAA0319, PBXIP1, RSPH9, RIMBP3, GOLGA8J, SLC26A4, CYP1B1, LRRC63, SFTPC, FGFBP1, A1CF, C14orf180, MUC1, MMP12, FRMPD2, CFAP52, LPA

Column: 12931_2025_3187_MOESM2_ESM.docx-3-Gene_Symbol
Genes (103): CD207, OR7A17, CFAP70, FMO2, IL7R, FYN, DNAH6, HYDIN, DMBT1, PASD1, KLK8, CCR5, CFAP157, MUC1, IFITM3, DMD, C4BPA, AQP1, CTSK, DTHD1, PRUNE2, PRR29, SFTPC, EFHC1, LRRIQ1, CFAP57, TSNAXIP1, FCN1, TFRC, NTS, KCNJ15, KRTAP6-2, KIR2DL5A, AK7, CNFN, DNAH3, TIPE1, VPS37D, GPR162, DRC3, IFITM2, DNAH10, DNAI1, CST11, KRT5, FANK1, SPAG17, IL1R2, DCD, KRT13, NRAS, KIR2DL5B, DYNC2H1, CD300E, DNAH7, SFTPD, SCN5A, TNFRSF10C, CCDC13, CDHR3, CXCR1, KRTAP4-8, MMP1, SFTPA2, KIR2DS4, DNAAF1, DNAH12, CCDC17, CFAP52, NAPSA, CCL27, HLA-DRA, S100A14, FHAD1, CFAP91, ODAD2, CXCR2, TOGARAM2, DNAH11, NEK10, ANXA8, ECT2L, TGIF2LX, SPEF2, IFITM1, DLEC1, COL28A1, CFAP44, KRT6A, DYDC2, TTC29, FTMT, VWA3B, CFAP43, C1R, FRMPD2, FCGR2C, ODAD1, ALPL, KIR3DL1, CSF3R, MT2A, DNAH9
